Source: Rummagene, which extracts columns of genes from supplementary tables. Genes are given as human symbols even where the study used another organism, and not in the table's order.

Genes (956): HBM, DRC2, MAP7, ARHGEF40, DDO, TRPM2, RNF11, SEC14L4, CNTNAP3, NAP1L3, DEPDC1B, CCNB2, CBR3, AXIN2, PARP10, TTK, VAMP5, PARP12, POR, PFN2, ABCA13, POGLUT2, AMOTL1, GRB10, MRC2, TPPP3, CTNNAL1, TYMP, CAMSAP2, SLC11A1, NPDC1, IDI1, ACOT11, LILRB5, SLC12A7, LY6E, NET1, SIGLEC8, DCAF12, SMIM24, GPR84, SPATC1, DERL3, SYN2, CLEC9A, IFIT2, CKAP2L, OAS3, RUBCN, ARHGEF39, PTGFRN, NCAPG, MMP9, PLIN5, SLC2A1, GBP4, CRIP2, RHD, STMN1, KCNMB4, KIF2C, ZNF85, MANSC1, SPC25, YBX3, SEL1L3, GRAMD1A, PLCB1, ATF3, FGFR1, BTNL8, USP12, SLC14A1, SFRP2, SEC11C, SPATA6, CLMB, ECHDC3, TNFRSF11A, LAG3, TBCEL, GGH, HLA-DPB1, FANCA, GATM, ITGA9, EXOC3L1, ERCC6L, HPD, ALOX5, OSBP2, ZNF239, EPB41L4B, EFNA1, GALNT14, CIT, USP18, YPEL4, SMPD3, IFI44L, SHFL, RGS16, KIF19, HLA-DOA, DYSF, IGF1, FOXM1, CMTR1, FKBP5, ACVR2B, MTHFS, FCER1A, EXO1, KEL, ANGPT1, CYYR1, ADAMTS3, PRSS33, CCR3, KLHL14, ITLN1, MCM10, OLR1, APOBEC3F, NECTIN2, CNDP2, TNK1, MCM2, SLC16A14, MX1, MACROD2, ERFE, ACSL6, FCMR, GRAMD1B, KLHL2, GLDC, NLRP6, TMIGD3, IL1R2, SPTB, PLXNB1, KREMEN1, C8orf88, ATF5, ACVR2A, PLEK2, ANKRD18A, GYPB, ARHGAP22, ACKR1, NCAPH, SDC2, TYMS, BIRC5, ARHGEF12, MT2A, MARCHF8, TMCC2, NUDT4, AQP9, OR2W3, AGAP1, PPARG, ARMC12, WARS1, DEPTOR, SP140, SAMD12, KIF14, NSUN7, FAM169A, XK, ARL6, LRG1, FZD2, NEBL, SPDYA, IL18RAP, TMTC1, ENTPD7, CPA3, IFIT3, ZCCHC2, SPTA1, CRISP3, HLA-DRB5, KLF1, XAF1, FBXL16, COL4A4, POLE2, TCN2, MAOA, KIF11, TPST1, BCAM, KNL1, CNKSR2, ANKRD22, ZNF496, AIFM3, HAPLN3, TFEC, P2RY6, RHEX, SLC1A5, IRF7, DMTN, TPD52, PLK4, PLEKHO1, CHIT1, E2F8, OLAH, CENPA, TBC1D9, CLEC4D, PARP14, SPON1, CD1C, ROPN1L, RAB3IL1, SESN3, IL18R1, DNPEP, KCNE1, TMOD1, SDC1, RHCE, FRMD3, CDCA8, CTLA4, RHAG, CD38, FSTL4, RAB44, MLLT1, MSRA, HELLS, TNS1, SDK2, TGM1, BRIP1, SACK1A, TRAK2, DIPK1A, FLOT2, ZBTB32, MMP25, CDK1, CMPK2, LGALS3BP, AHSP, SLC29A2, UPK3A, CHAC2, AQP1, UBE2L6, HP, TDRD9, STRADB, NRN1, OSM, ARG1, ACSL1, PPFIA4, AP3B2, CDKN3, ALDH1A1, SLC22A23, ORM2, KAZN, TNFRSF17, ALDH1L2, PARPBP, SPRED1, CELSR1, CST7, RNF207, UPP1, RNF182, TMEM268, ST3GAL5, S100A12, KLRF1, STIL, JCHAIN, ZNF525, CXCR6, KRT1, VCF1, CLSPN, PKMYT1, DEFA4, DGAT2, MFSD2B, EMID1, ACHE, CDK18, RUFY4, TLCD4, KCNH2, MORN3, HLA-DPA1, CDT1, RIPOR3, ZNF703, PSME2, PHGDH, RNF175, UST, FRMD4A, TSPAN5, PGS1, SPC24, DUSP5, GOLGA8B, ZFYVE9, UBB, TSPAN7, CIMAP1B, KIF23, ETV7, SPAG5, CDC6, GPR82, IER3, DPCD, CDC20, PACSIN1, TMEM255A, RTP4, ALAS2, OLFM4, SLC1A3, PYGL, KANK2, TENT5C, RBM38, AKR1C1, FECH, CR1L, UAP1, CD40, IL1RAP, AKT3, GSPT1, SLPI, SEPTIN4, TMEM200A, GOLGA8A, CCNE1, FBXO5, MXI1, HLA-DRB1, GALNT12, EPSTI1, AGRN, HRH2, DSEL, H2AC25, ANXA3, LRRC70, CEP55, ALOX5AP, CBR1, MKNK1, TMEM120A, SIGLEC1, ADAM23, MDK, CSF1R, TMEM150B, GZMM, C14orf132, PARM1, RSAD2, CD55, NEIL3, CACNA1I, ALDH5A1, HOPX, MYL4, APOL4, KIT, NIBAN1, SERPINB1, VNN1, BPGM, CLC, SLC25A4, RIGI, KL, KLF14, PLAAT4, SLC6A8, MS4A1, IL4R, DOK4, PERP, ASCL2, NUF2, NEK2, KIF20A, TFRC, BNIP3L, CEP128, ARL4A, GMPR, GAS7, TRIM2, KIF4A, HACD1, ORC6, ZNF395, BTN3A1, PLK1, FAM111B, SPEF2, CUL1, CENPM, P2RY14, SOCS1, OPLAH, PDZD4, TRIM58, PALD1, ZNF83, HERC6, ADAM28, ADIPOR1, CTSF, RTL5, NUB1, HSPH1, PGF, CACNA2D3, CENPN, DIXDC1, AKAP12, CA8, CYP4F12, SPATS2L, S1PR2, CKB, EEF2K, MOSPD1, ADGRD1, LRRC2, PFKFB3, GPR34, CDC45, POU2AF1, FBLN5, AMPH, HMMR, MBNL3, KLHDC7B, STAC3, PDGFC, ZNF540, TMEM51, CYSTM1, CDCA3, IL12RB2, TTC21A, SLC16A4, FHDC1, PLD4, GPR183, CDCA7, ISCA1, HERC5, DYRK3, CLIC2, PBX1, LOXL1, NEFL, TIGD3, CNR2, B4GALT6, SESN1, CENPU, DAAM2, TMC5, FAM3C, RAP1GAP, EAF2, CTSE, IL23A, S100P, ZWINT, IFI27L1, ADA2, CD82, TK1, CALHM6, POLQ, IGF2BP2, CIP2A, IL4I1, GRIN3A, PI3, ALOX15, GATA2, LGALS9, G0S2, SLFN14, TMEM86B, SLC29A1, ORC1, ARHGAP42, CR1, WDHD1, TIPE3, B3GNT5, HID1, HEPACAM2, FLOT1, RUNDC3A, GRAMD1C, PCLAF, DLGAP5, CRIP3, SOCS3, UCHL1, MAD2L1, ARHGEF37, ATP9A, GRINA, GYG1, IL5RA, BCL2L1, PAGE2B, ORM1, ALPL, CXCL10, STAT2, HPCAL4, KIF18B, HPGD, PNP, KIF18A, GPR162, SLC7A5, CABP4, CAPN13, BASP1, TLR5, NKX3-1, ARHGAP11A, HES4, CEP126, PNPT1, ZNF793, CAV1, TFR2, ZNF528, ZNF626, TBC1D12, SLC2A5, HLA-DQA1, ANLN, MYBL2, RRM2, CACNA1A, KLF8, NECAB1, GALM, ADAMTS10, PLIN4, ZNF823, CCN3, SLC6A12, RGS12, CMTM8, BCL2A1, VSIG1, CAMK2N1, FGF13, SLC27A3, SIAH2, MYBL1, NUSAP1, PLK3, SPNS2, C2, IRF4, OASL, OAS2, THEM4, CYP4F22, OR52K1, SELENBP1, CIITA, HDAC9, SNCA, RAB40B, ASPM, RFX2, PRDX2, ANK3, F5, ZFP37, TRIP13, KLHDC1, TSPO, ARHGEF10L, HSPA1A, MANEA, PDIA4, TAL1, TNFRSF13B, GPR146, FOLR3, OTOF, HSP90B1, TLR7, RIOK3, APOL1, SULT1B1, RGCC, PRTN3, NOD1, CYP19A1, IL1RN, BBOF1, DHX58, DENND5B, PTGR1, THEM5, FHL2, CDCA2, EPS8L1, PBK, AOC1, EPB42, ZNF618, SHCBP1, CCNJL, UBE2O, ANK1, CEBPB, PTGDR, ITM2C, FOSB, MYOM2, TOP2A, XKR6, FOXO3, ATP1B2, CFH, MCM4, ZNF467, PLXDC1, SLC35F2, SHROOM4, HLA-DMA, NLRC4, GPRC5D, SLC51A, TMEM40, MYO10, ISG15, SGK1, CADM1, SKA3, LGALS3, ETS2, GTSE1, CD200, DST, BAALC, MGAM, ZNF568, STAT1, EXOSC4, HASPIN, UBE2T, ARHGAP44, CA1, CDKN1C, ID3, IFIT1, SPINK8, TIMM10, CD163L1, IFI6, DYNC2H1, PCDH1, C1orf116, KIF15, KLHDC8A, ZDHHC19, LAP3, MOV10, BHLHE41, CLEC4F, AFF3, LILRA4, TCF19, ST3GAL4, IFT70A, PFKFB2, IFIT1B, FOLR2, SELENOM, TPRG1, CD24, IGFBP3, ABCG2, TMEM176B, WNT10B, PCSK9, MTSS1, MIMS2, S100A9, CXCL1, EBF4, CES1, ABI3, SCIMP, AURKA, ROM1, RFESD, JUP, CNKSR1, ANKRD9, CRISP2, ESPL1, FCAR, PTTG1, TRANK1, TICRR, NAIP, SLC25A39, SKA1, ADD2, ADGRG3, BUB1B, IRAG1, FEN1, CLCF1, IGLL5, SOX13, SGIP1, CD19, HBQ1, DEPDC1, NEDD4L, BCL3, TMEM220, ODAD4, IFITM3, FUT7, COBLL1, MACC1, SPATS2, PROK2, TMEM229B, EPHB2, CD27, PML, SUV39H2, NR3C2, NFIX, BLVRB, RAD51AP1, MS4A3, TNFRSF21, GLRX5, WNT10A, SPRY2, NUGGC, CCNB1, KLC3, RAB6B, SAMSN1, GCA, PNMA3, BATF2, CENPF, MELK, BLVRA, ESCO2, RAD54L, ANKRD55, ALDH1A2, OIP5, PCOLCE2, SIPA1L2, EME1, MKRN1, GOLGA6L9, LOC102723475, NFKBIA, ATP2C2, CD274, HMBS, DHRS13, SPP1, MKI67, LGMN, CACNB4, LILRA5, CCNA2, MEF2C, DSCC1, PGD, ISG20, SDC3, BTBD19, CISD2, DTX4, PHEX, P4HA2, ZNF382, COLGALT2, AURKB, GINS1, HLA-DMB, RNF213, ZNF577, SRGAP3, KLHDC8B, KCNN3, GPBAR1, TMPRSS3, CDCA5, CCR4, MMP8, XCR1, PODXL2, PLB1, TPPP, SERPING1, HJURP, DACH1, SLC4A1, ZBP1, RHEBL1, MSR1, CDC25A, CELSR2, BUB1, YOD1, KLRC2, AZIN2, PTGDR2, PTPN13, BMPR1A, ZNF665, RPGRIP1, ST6GALNAC3, UHRF1, MCEMP1, CACNG8, ZNF10, CA4, FKBP1B, TROAP, CA2, NAP1L2, IFI35, SLC6A9, KIFC1, ZNF600, TRIM10, AMOT, ZNF571, ZNF660, SRC, PYCR1, PLEKHG4, LMAN1, AGFG1, HGF, HSH2D, GYPA, FAXDC2, TLN2, FANCI, CD200R1, SH3RF1, C9orf78, RGL4, CDC25C, OAS1, NIPSNAP3B, IRAK3, ASPH, E2F7, ARG2, INSC, STXBP4, OPHN1, PLAAT2, PI16, KCNMA1, SMIM1, FFAR3, GADD45A, TGM2, SELENOP, MZB1, PTPRF, SMIM5, DIAPH3, DNAJC6, MAK, ZNF391, CD74, CCNF, HEMGN, CD177, RECK, IDO1, TP53I11, SAMD4A, FBXO7, CXCR3, TIMP3, TPX2, ZNF491, APOL3, GYPE, MYO1D, SH3PXD2B, CYB561, CHPF, PTPRM, SOX6, IL1R1, SEMA6B, MYO6, MYOF, TSHR, OSBPL5, DTL, LYVE1, UBQLNL, TSPO2, SPNS3, PHF24, MIXL1, LAMP3, CHEK1, GATA1, GINS2, CEACAM8, RGS6, ACACB, CYSLTR2, HRK, BMX
Column: mmc2.xlsx-in-Supplemental_Table_6_Top_200_Differentially_expressed_genes_differentiating_each_endotype_from_each_other_endotype

Genes (89): DHRS9, CFAP45, BMX, CLIC4, SACK1A, CLEC4D, PLEKHF1, SAMSN1, MORN3, FFAR3, SIGLEC1, RGL4, S100A12, ITGB4, PEAK1, GPD2, PDE4D, SFXN1, FAR2, RHAG, SLCO4A1, CNTNAP3, PRTN3, SLC28A3, TNIP3, MMP8, ACP5, ELANE, ATP1B2, SLC39A8, TIFA, PTP4A1, CYP27A1, HP, CCRL2, PCOLCE2, SLC51A, TIGD3, CCR1, CDKN3, SDC2, DNAJB5, SDHAF3, PLXNA3, DSP, PLAC8, SLAMF7, HIF1A, IGF2BP3, IL1RAP, PAG1, KCNH3, ANKRD22, OAS2, RAB13, RASGEF1B, PSAT1, FLNB, HGF, AGFG1, DYNLT5, CXCL8, RELL1, PLSCR1, GPR84, TTK, PIAS2, CACNA2D2, TRIB1, RGL1, SERPINF1, PHACTR2, GCH1, S100A8, SPATC1, ADGRE1, OSBP2, GRAMD1C, GGH, SORT1, EPHB1, IFIT1, MS4A4A, BAIAP3, SMPDL3A, CSGALNACT1, G0S2, PSTPIP2, HIP1
Column: mmc1.docx-0-Gene_Name

Genes (39): CENPF, TPPP3, KIF15, RSAD2, GPR34, DYNC2H1, CACNA2D3, PFKFB2, GRAMD1C, BNIP3L, PDIA4, KIF14, AGFG1, GADD45A, ADAM23, TSPAN5, SERPING1, MLLT1, PLEKHO1, TPRG1, MAP7, CDC45, IL1R1, SPTA1, IFITM3, KREMEN1, GLRX5, ZNF600, NSUN7, ATP9A, EPSTI1, GTSE1, PLCB1, IFIT1B, RIOK3, ARG1, ANXA3, TLCD4, APOL1
Column: mmc1.docx-5-Gene_Name

Paper: PMC8808161
